Paper: PMC9539738
Gene lists read by software from the paper's tables and supplementary files (Rummagene). Names were converted to human gene symbols, whatever the organism studied; row order is not kept.

Column: Table_2.xls-Sheet1-T-cell_proliferation-associated_regulaters
Caption: 35 genes obtained were used in our subsequent analysis, and they are displayed in **Supplementary Table 2**  T-cell proliferation-associated regulaters  Click here for additional data file
Genes (5): CXCL12, LIG3, LTBR, IL1RN, IFNL2

Column: Table_2.xls-Sheet1-Unnamed_1
Caption: 35 genes obtained were used in our subsequent analysis, and they are displayed in **Supplementary Table 2**  T-cell proliferation-associated regulaters  Click here for additional data file
Genes (5): IL12B, BATF, ZNF830, FOSB, NFYB

Column: Table_2.xls-Sheet1-Unnamed_2
Caption: 35 genes obtained were used in our subsequent analysis, and they are displayed in **Supplementary Table 2**  T-cell proliferation-associated regulaters  Click here for additional data file
Genes (5): CALML3, AHNAK, ATF6B, SLC10A7, DCLRE1B

Column: Table_2.xls-Sheet1-Unnamed_3
Caption: 35 genes obtained were used in our subsequent analysis, and they are displayed in **Supplementary Table 2**  T-cell proliferation-associated regulaters  Click here for additional data file
Genes (5): RAN, CLIC1, MS4A3, CDK2, B2M

Column: Table_2.xls-Sheet1-Unnamed_4
Caption: 35 genes obtained were used in our subsequent analysis, and they are displayed in **Supplementary Table 2**  T-cell proliferation-associated regulaters  Click here for additional data file
Genes (5): CDK1, CYP27A1, DBI, AKR1C4, HLA-A

Column: Table_2.xls-Sheet1-Unnamed_5
Caption: 35 genes obtained were used in our subsequent analysis, and they are displayed in **Supplementary Table 2**  T-cell proliferation-associated regulaters  Click here for additional data file
Genes (5): DUSP29, GPN3, GPD1, AHCY, CD19

Column: Table_2.xls-Sheet1-Unnamed_6
Caption: 35 genes obtained were used in our subsequent analysis, and they are displayed in **Supplementary Table 2**  T-cell proliferation-associated regulaters  Click here for additional data file
Genes (5): HOMER1, MRPL51, NGFR, ITM2A, ADA
